Paper: PMC12535887
Source: Rummagene, which extracts columns of genes from supplementary tables. Genes are given as human symbols even where the study used another organism, and not in the table's order.

Column: Table1.xlsx-Sheet1-Gene_Symbol
Genes (81): ACAP1, AKNA, ARHGAP25, ARHGAP30, ARHGAP4, ARHGAP45, ARHGAP9, ARHGEF1, CARMIL2, CD19, CD37, CD48, CD53, CD6, CD72, CD79A, CLEC2D, CNR2, CSK, DEF6, DOCK2, DOK3, FAM78A, FERMT3, FMNL1, GMFG, GPR18, GPSM3, GRAP, HCLS1, HCST, ICAM3, IKZF1, IL12RB1, IL16, IL21R, ITGB2, JAK3, KLHL6, LAPTM5, LCP1, LIMD2, LPXN, LTB, LY9, LYL1, MAP4K1, MFNG, MS4A1, NCF1, NCF4, NCKAP1L, P2RX5, PARVG, PAX5, POU2F2, PTPN6, PTPN7, PTPRCAP, RAC2, RASAL3, RCSD1, RHOG, S1PR4, SASH3, SEPTIN1, SEPTIN6, SIT1, SLA, SLAMF6, SNX20, SP140, TBC1D10C, TIPE2, TMC8, TMEM131L, TRAF3IP3, VAV1, WAS, WDFY4, ZC3H12D
